Paper: PMC12419486
Gene lists read by software from the paper's tables and supplementary files (Rummagene). Names were converted to human gene symbols, whatever the organism studied; row order is not kept.

Column: v1.xml-Table_1-Transporter
Genes (6): SLC2A3, SLC2A4, SLC2A1, SLC5A2, SLC2A2, SLC5A1
